Paper: PMC4893894
Gene lists read by software from the paper's tables and supplementary files (Rummagene). Names were converted to human gene symbols, whatever the organism studied; row order is not kept.

Column: v1.xml-Table_1-Symbol
Genes (89): ACTA2 ACTB AGT AKT1 B2M BCL2 BMP7 CAV1 CCL11 CCL2 CCL3 CCN2 CCR2 CEBPB COL1A2 COL3A1 CXCR4 DCN EDN1 EGF ENG FASLG GAPDH GREM1 HGF HPRT1 IFNG IL10 IL13 IL13RA2 IL1A IL1B IL4 IL5 ILK INHBE ITGA1 ITGA2 ITGA3 ITGAV ITGB1 ITGB3 ITGB5 ITGB6 ITGB8 JUN LOX LTBP1 MMP1 MMP13 MMP14 MMP2 MMP3 MMP8 MMP9 MYC NFKB1 PDGFA PDGFB PLAT PLAU PLG RPL13A SERPINA1 SERPINE1 SERPINH1 SMAD2 SMAD3 SMAD4 SMAD6 SMAD7 SNAI1 SP1 STAT1 STAT6 TGFB1 TGFB2 TGFB3 TGFBR1 TGFBR2 TGIF1 THBS1 THBS2 TIMP1 TIMP2 TIMP3 TIMP4 TNF VEGFA

Column: v1.xml-Table_2-Gene_Symbol
Genes (44): AGT BCL2 CAV1 CCL11 CCL2 CCN2 COL1A2 COL3A1 DCN EDN1 FASLG GREM1 HGF IL13RA2 IL1A IL1B INHBE ITGA1 ITGA2 ITGAV ITGB3 ITGB5 ITGB6 JUN LOX MMP1 MMP13 MMP2 MMP3 PDGFA PLAT PLAU SERPINA1 SERPINE1 SERPINH1 SMAD3 SMAD4 SMAD6 SMAD7 SNAI1 TGFB2 THBS1 TIMP3 VEGFA

Column: v1.xml-Table_3-Unnamed_0
Genes (6): IL1B ITGA1 MMP1 PLAU SMAD7 THBS1
